Paper: PMC8581568
Gene lists read by software from the paper's tables and supplementary files (Rummagene). Names were converted to human gene symbols, whatever the organism studied; row order is not kept.

Column: fcimb-11-707905.nxml--Common_DEGs
Caption: Apoptosis, TLR, IGF, p53, blood coagulation, & metabolic pathways ( Figures 2A, B and **Table 1**)  Condition-specific pathways: (A) Common DEGs & pathways between DH vs DHF and DHF vs ND (B) DF—DHF-specific (1 pathway), and (C) DF—ND-specific (11 pathways), and (C) DHF—ND-specific (50 pathways)IGF1IFT122PDLIM7GJA9-MYCBPC10orf67MRAP2IRF3TMEM74GS1-103B18.1NLGN2MORC3GJA9PAQR3C7orf49FGF4SIK2CYCSP44CSMD1SLC7A8INSIG2ATP11BMBNL1DNPEPF13BNCAPD2TNFRSF10BHSH2DLOC101927870RELGORASP2MYCBPDUSP16CCDC7PYCRLLOC653739ABCA13
Genes (31): TNFRSF10B PDLIM7 REL HSH2D IFT122 DUSP16 FGF4 GORASP2 IRF3 MBNL1 SLC7A8 CCDC7 C10orf67 GJA9 PAQR3 NCAPD2 MYCBP CSMD1 MRAP2 DNPEP MORC3 ABCA13 F13B SIK2 ATP11B INSIG2 CYREN NLGN2 IGF1 PYCR3 TMEM74
